Paper: PMC7937811
Gene lists read by software from the paper's tables and supplementary files (Rummagene). Names were converted to human gene symbols, whatever the organism studied; row order is not kept.

Column: Table_1.DOCX-0-Name
Caption: information on optimization of neurogenic differentiation media and differentiation induction design is provided in **Supplementary Figures 1**  Click here for additional data file
Genes (25): ALDH1L1, CACNA1D, GAPDH, GFAP, KCNH2, KCNJ12, KCNJ2, KLF4, LDHA, LIN28A, MAP2, MYC, NANOG, NFKB1, NFKB2, NOTCH1, NRF1, PDK1, PKM, POU5F1, REL, RELA, RELB, SOX2, TUBB3
